Paper: PMC9800359
Gene lists read by software from the paper's tables and supplementary files (Rummagene). Names were converted to human gene symbols, whatever the organism studied; row order is not kept.

Column: 41598_2022_Article_26048.nxml--Gene
Caption: GWAS results of treatment response to intravitreal anti-VEGF injection in patients with DME (Fig. **2**)  Genotyped SNPs associated with treatment response to intravitreal anti-VEGF injection in patients with diabetic macular edemaDIRC3SLCO3A1RAB2ASLC35F1TMEM132DKIAA0368HPCAL1IGF2BP3SPNS2COL23A1CREB5
Genes (10): COL23A1, SLC35F1, CREB5, RAB2A, IGF2BP3, SPNS2, TMEM132D, ECPAS, SLCO3A1, HPCAL1
